Paper: PMC10203320
Gene lists read by software from the paper's tables and supplementary files (Rummagene). Names were converted to human gene symbols, whatever the organism studied; row order is not kept.

Column: 41598_2023_35208_MOESM2_ESM.docx-0-Condition
Caption: 87.7% fewer PM2.5 at conditions C2 to C7 compared to C1 (see Supplementary Table **S1**)  Supplementary Table S1
Genes (6): C3, C7, C5, C2, C4A, C6
